Paper: PMC6116001
Source: Rummagene, which extracts columns of genes from supplementary tables. Genes are given as human symbols even where the study used another organism, and not in the table's order.

Column: cancers-10-00258.nxml--Gene_Symbol
Caption: of HCC. The expression and function of deregulated circRNAs in HCC are listed in **Table 1**  Overview of deregulated circRNAs in hepatocellular carcinoma (HCC)CDR1CUL2HIPK3RSL1D1PRKC1TRIM11RBM23SNX27SMAD2C3P1PRDM2SMARCA5MTO1PABPC1CDK13ZKSCAN1SLAIN1EIF4G3SHPRH
Genes (16): SMARCA5 HIPK3 CDK13 TRIM11 CUL2 SNX27 SMAD2 ZKSCAN1 EIF4G3 RSL1D1 SLAIN1 PABPC1 RBM23 SHPRH PRDM2 MTO1
